Paper: PMC3990524
Source: Rummagene, which extracts columns of genes from supplementary tables. Genes are given as human symbols even where the study used another organism, and not in the table's order.

Column: pone.0094644.s008.xlsx-high_frequency_genes-High_frequency_genes
Caption: dataset contains high frequency genes on the mRNA level detected by Huang et al. (**Table S5**)  Two datasets involved the genes which are related with NSCLC. One dataset includes high frequency genes, and the other contains the genes which are down or up regulated in NSCLC compared to the normal tissue.(XLSX)  Click here for additional data file
Genes (1060): GHSR PGR NBN ABCG1 CALR LCK HES5 F2R PSEN1 HMOX1 LIG4 NR2E3 PPARG IGFBP3 BDKRB1 PKN1 CDH13 TEK TGFBR1 TRIP6 CX3CR1 C3AR1 EDNRB HAND1 BMP10 TBL1XR1 SLC11A2 GNA13 WNT8A BCL9L PAFAH1B1 TRAF7 ADRA2C HTATIP2 HDAC1 BMPER MAP2K2 ADCY8 EIF2AK3 EDN3 GLI3 MAPKAPK3 FOXD3 SDC4 TRIM16 PRKN SIRT2 MEF2C CD81 UCN BBS4 DRD5 AKT2 BMP7 TAOK2 ARHGDIA DSCAM NODAL ADAM10 ABL1 APLP1 CEBPB HSP90B1 ACVR1B STK11 LRP4 SIRT1 ALS2 DGKQ INSR GABBR1 MESP1 JAG1 C6 CD40LG SCARB1 MSX2 SMAD2 HSPD1 PHIP CTNNBIP1 PF4 GIMAP5 SIAH2 DICER1 ACVR2B CD74 UBE2C TRIB3 FKBP1A JUN PRKAR2A PTGS2 HOXA7 ATOH1 RARG PSMC5 RHOC ADORA2B CARD11 LRP1 AGT WNT2B GH1 NUP62 SNCA GHRL WNT10A S100A7 RAG1 MUSK SOX17 MAPK11 RB1 IGBP1 CIT MAPK3 NME1 PRDM16 TERF2 MLXIPL AXIN2 NKX2-5 ANG INHBA PLEK DGKD PPARA MIF S1PR1 STK3 KITLG UBE2D1 SERPINE1 HOXA2 DTX1 GRK2 PSMD9 TRIB2 WNT6 PRKAR2B SOX15 INPP5D SLIT3 PARD3 ITCH FZD6 PLA2G1B SEMA4D PDGFA SPHK1 ADAM9 TRIM24 VHL DRD3 TNFRSF12A PIK3CB PLXNA3 SCG2 NLRP12 CD27 FKBP4 TRAF3 PIK3R1 PPARGC1A ANAPC2 CERK ERBB3 TNKS DDR1 TULP3 TRPV1 TLR4 SRC CELA1 IL6 PAK1 EGFR GRM5 YWHAG ADM BCL2 CD3E APOB AMOT NLRC5 PRKAR1A AGAP2 IRS2 MAPK8IP2 THBS4 SHC1 MDFI PEBP1 CCNB1 FOXP3 DNMT1 ACTN4 FOXA2 PTPN1 CXADR FLT1 THY1 PRRX1 WNT8B MAP2K3 HEY2 CADM1 SORT1 SYK ZEB2 MAPKAPK2 PRKCI UCHL1 FOXL2 TPM1 CAPRIN1 PTCH1 OSM PRKACA VAV3 PRICKLE1 SIX1 CDK5RAP1 PRKAG2 SUFU WNT3 ID3 GDF2 NDUFA13 NR1H2 MAPT ANXA3 INPPL1 ADCY5 DRD1 ADCYAP1R1 NCK1 CAV1 VDR ATP2B2 EDN1 PTPRU CD4 INSL3 CTNNA1 NOG NGF LYN CENPF IL1A TGFBR2 SOX5 PINK1 RPS27A FYN NDFIP1 LBX1 SNX6 FOXC2 CACNA1A TTK TLR6 JARID2 IFNG UBA52 CLN3 CCND1 YWHAH DUSP3 IGHMBP2 TP63 PDGFRA MAP3K20 OPRM1 F3 TNFRSF1A MALT1 MAPK7 MAS1 UBE2I FGF10 YWHAE FZD3 ALOX12 JAG2 HOPX DUSP19 DUSP6 P2RX1 TIE1 LAMA5 FZD4 FOXP2 FGFR2 TAF9 ROBO2 FOXJ1 GREM1 CDK2 ACVR2A PCGF2 DNMT3B PRLR RIPK2 LRP6 CD80 PSMC4 FOXO1 CIITA APOA4 ROBO1 AVPR1A ELF3 PDGFB ESR2 COL1A1 PTH MAP3K11 SALL1 DLX2 ADNP HBEGF XRCC5 TRIB1 TGFB2 FLNA PRKACG APOE MRE11 IL6R ATP7A CAPRIN2 CDKL5 ETS1 MYH6 TNFRSF11A P2RY2 WNT9A ASCL1 CDC42 RPS6KA3 CDH2 PRNP BRAF SOCS1 CYLD CST3 BUB1B JUP WNT5B HIF1A COL4A3 CAT KAT8 IRAK3 IRAK1 NRG1 IL2 C5 WNT9B IRAK2 EGR1 CDKN2A TCF3 MED1 COL3A1 GNAO1 F7 BRCA2 HELLS FGF9 AZU1 HSP90AB1 SRF ADIPOQ GHRH PDGFRB ADCY6 KDR EDN2 PTPRM ZBTB16 GNAI3 SYNJ1 CDK5R1 IGF1R VEGFA ITGB3 BCL3 PLCG1 MDFIC HOXA5 ADCY2 PLCE1 PCSK9 PSMB8 FGF19 FOXP1 ERRFI1 FGF1 BPTF TSPO MYD88 CSF2 ATM GRIN2A PIAS2 ADCY7 IL12B PLA2G4A SMYD2 UBB BCOR ASCL2 CCND2 FSTL3 ULK1 SNAI1 TLR2 MTOR CHRNB2 PTPRK CHD7 PTEN HNF1B DGKH ARF6 BMI1 ANGPTL3 THRA ADAM8 GPR65 CD28 FOXL1 MAP2K1 CDK5 CLSPN ITGA5 KDM1A IHH TP73 BDKRB2 ROCK1 GTPBP4 STRADB VAV2 MAPK14 FOXD2 SP100 FGF2 FOXD4 DAB2IP E2F1 RELA CNTF SMAD1 P2RX4 HTR2A EPO DRD2 NR2F1 FOXD1 SPHK2 GIPR RXRA WT1 NCKAP1L APC CDKN1C HSF4 CD38 SLIT1 CRHR1 LEF1 ZFHX3 ARNT PTPN6 CCL24 PXN FOXO6 NOTCH4 MAD2L1 PAK2 MAP3K1 UHMK1 AIMP1 BMPR1A GSK3A MYF6 ADAM17 MYLK3 EP300 RHOQ APP RAF1 RBPJ POU3F3 TRAF4 GSK3B BRD7 UBE2B RPS6KB1 ADCY3 PIM1 SIK1 LATS1 THRB PROX1 PRKAA1 SMAD4 LPAR3 FBXO5 SKIL CDK1 PLPP1 KAT6A AP2S1 FOXG1 IRF4 PRKAG1 USP2 ANXA1 PDCD10 MIB1 CAV2 GRIN2B HSPA5 ZFPM2 DLX5 SMARCA4 KAT2B PAWR ALX1 EPHB2 HDAC2 IKBKB ADRA2B MAPK8 ING4 BRCA1 EDNRA CREB3 VEGFB HDAC4 IGF1 MECOM WNT7A PRKCB AGRN DGKG PRKCG KMT5A PRKCA SFRP4 HTR2B AKT1 RELN JMJD6 TERF1 MSH2 ARHGEF11 TAF7 HDAC9 CDKN2B CLIP3 TP53 SUZ12 SFTPD AGTR1 TNIK RAP2A TAB2 DVL1 TICAM1 FZD5 NEUROD1 TRAF6 FOXB1 SMARCA2 WNT5A SMAD7 KIT IL23A IRS1 FOXN4 PSMA6 IFNB1 IGFBP5 APOA1 LPAR2 KAT6B CAV3 DNAJA3 PTPRG INPP5J CENPE ADCY4 LHCGR THBS1 NPTN UBE2E1 CD276 EFNA1 ECE1 CDKN1B ANGPT4 RBM15 NHERF1 NR2F2 PRKCE ERBB2 HDAC6 OGT TCF7L2 PHF8 SUMO1 CD36 RAC1 MYH9 HTT ACD SFRP1 ENG JUNB MYOD1 RAD50 TBX5 SORBS1 PTPA LEP GHR MAP1B ILK KMT2A BMPR2 CCL26 YBX3 BCAR1 MSX1 CXCL8 CITED1 SOX9 SCRIB AKT1S1 IL26 KMT2E IL12A LRRK2 CDKN1A NOTCH1 CHRNA3 LGALS1 MAP3K13 PLCB1 HOXA13 NPY1R CDC6 IL17F HDAC5 CEBPA BMP4 CASP3 NTRK1 NFKBIA SELE UBE2N SMAD6 PSEN2 PRKAA2 HDAC7 LATS2 RUNX1 PRKDC MAP3K7 GNAI2 NTRK3 MNAT1 FURIN IL23R IL1B HHEX RHOG SOX18 DUSP1 FOXO4 ADA ARHGEF2 PIK3CA GNAS WNT10B STK4 FOXE3 SERPINE2 STAT5A RNF6 MAPK1 NR3C1 NOD2 LRP5 GBX2 NKX6-2 EPB41L5 ATF5 RET CCDC88A FCER1A DGKZ RNF20 FOXP4 TBX3 NCK2 MAP2K6 TSC1 FOXC1 CNR1 RAN OTX2 PTPRC NRAS KLF4 APOA2 PRKACB CRYAA CBY1 PSMD10 FOXH1 LRP8 TGFA PIAS1 RTN4 WNT11 CHD8 SEMA3A TSPYL2 CALCA GATA6 ONECUT2 ABCA1 HSP90AA1 MUL1 RHOB TTN SOCS3 NR1H3 DLC1 FZD7 CTCF ONECUT1 CLN8 ADRA2A IL5 PTK2B SMO C1QTNF2 CXCR4 TLR3 ACE PRMT2 RARA MAP2K7 CIDEA NOTCH2 SLIT2 SMAD3 ERBB4 FAS SKI DLX1 ID2 WWTR1 GPAM FRZB TAB3 WNT16 NOD1 PSMB4 CYP27B1 DYNLT1 EREG CCL2 CHRM1 SEMA7A AXIN1 BCL6 FGFR1 PTPN11 BIRC7 STAT1 KAT2A FOXQ1 SRCIN1 RITA1 TACR1 IKBKG HAND2 CDH1 INS WNT7B STAT3 CCKBR PPARD JAK2 PBX1 NKX2-1 TGFB1I1 TNFSF15 DGKE ADCY9 ANGPT1 P2RY1 HDAC3 LIMK1 TGFB1 ESR1 SQSTM1 CCR2 CEP43 IL6ST MMP14 IL4 DVL2 C5AR1 RYK AHSG GLI1 LIF NFKB1 FGD4 NR0B1 NRP1 TIMP1 CDC20 CCL11 SLC11A1 CITED2 AGTR2 PICK1 C3 NPM1 F2 NOS3 HINFP SFRP5 AKAP5 WNT1 POU4F1 ITGB2 TNFSF11 PRKAR1B GRM4 PRKCQ NCOR1 CCL5 COL2A1 FGF4 TGFB3 NOTCH3 ADORA1 FRS2 SPRY1 RIPK1 WNT2 HCRT DGKI AVP NEDD4 EPHA2 ELANE HSPA2 NR4A2 A2M SDCBP TFAP4 CARTPT FST KAT5 FOXF1 CHST11 FZD10 SOX8 ERN2 PDPK1 PTPRF CCK MAP3K5 TRIM28 STING1 GDNF FGF7 INHA HES1 IL31RA RFX3 TRPV4 CX3CL1 SHH PPP2R1A PRKCZ GJA1 NKX3-1 PLCG2 DAG1 SOD1 KRAS HIPK2 KISS1R APBB1 IL10 FOXM1 BAMBI ERN1 DRD4 ITGB1 TAB1 B4GALT1 PDE3B GPC3 TGFBR3 FGFR3 HMGB1 TNFSF4 NSD1 PPM1A FZD2 CDK7 PML CLTC STAT5B RUNX2 ROR2 TRAF2 SET FOXO3 FOXS1 DAXX ACVRL1 MDM2 ZGPAT HRAS SPAG9 GCLC LDB1 PROK2 YWHAB BCL10 TAF1 RHOA NF2 CREB1 NIPBL MYOCD HMGB2 GIPC1 ADRB2 GAS1 NPR1 ADCY1 BAX BTG1 STRADA PLK1 TNFRSF4 SOX2 WNT4 SPN MTDH ENPP1 TSC2 DAB2 CCKAR OSR1 ZNF675 FZD1 DVL3 CD44 MAPK9 GHRHR NTF3 ACHE SPRY2 VCP OVOL2 TNF PTHLH NF1 CHUK PLPP3 HTR1B VTN GPX1 PLD2 PRKCD FOXA1 P2RX7 MEN1 CORO1A ACVR1 HIPK3 IFNL1 NGFR VEGFD RBP4 BLM TNFAIP3 PHB1 BMP6 ADRA1A EGF ITGAV BAK1 PSMC3 CCN2 CD24 PPT1 BMP2 GLI2 NKX6-1 TWIST1 APOH DKK1 UBC RPS6KA5 ATP2A2 FOXA3 ICAM1 INHBB AR HNF4A DLL1 ARRB1 MAD2L2 FZD8 VEGFC PTPRJ HNF1A ARRB2 SFRP2 SETDB2 CSF1 LBP CARM1 BAZ1B TIRAP ATF1 SATB2 GNAQ NTN1 CD40 MS4A2 PPP2CA FASLG ATG5 GATA4 SEMA3F SELP CTNNB1 DPP4 TLR9 SERPINF1
